Paper: PMC12734725
Source: Rummagene, which extracts columns of genes from supplementary tables. Genes are given as human symbols even where the study used another organism, and not in the table's order.

Column: microorganisms-13-02654.nxml-Table_3-Gene_ID; microorganisms-13-02654.nxml-Table_3-Gene_Name
Genes (32): ATP6V0D2, BIRC3, CCL2, CLDN9, CXCL1, CXCL2, CXCR4, EGR1, EGR2, HSPA1A, HSPA1B, HSPA8, IFIT1, IFIT2, IFIT3, IL6, LAMA1, NOTCH3, PTX3, RBM38, SOCS3, TRIM22, WNT7B, WNT9A, ZNF114, ZNF140, ZNF17, ZNF286A, ZNF30, ZNF460, ZNF527, ZNF814
